Paper: PMC6007937
Source: Rummagene, which extracts columns of genes from supplementary tables. Genes are given as human symbols even where the study used another organism, and not in the table's order.

Column: ppat.1007115.s001.xlsx-Maybridge384-96_conversion-Unnamed_7
Caption: **S1 Table**  SAFIRE screening results.(XLSX)  Click here for additional data file
Genes (10): ACKR2 ATP5PF BAG6 C3 C6 CLIC1 DIO3 F3 HMX1 TWF1

Column: ppat.1007115.s001.xlsx-Maybridge384-96_conversion-Unnamed_20
Caption: **S1 Table**  SAFIRE screening results.(XLSX)  Click here for additional data file
Genes (10): ACKR2 ATP5PF C12orf57 C6 CLIC1 ENPP3 F10 H1-0 HMX1 TWF1
